Paper: PMC11886889
Gene lists read by software from the paper's tables and supplementary files (Rummagene). Names were converted to human gene symbols, whatever the organism studied; row order is not kept.

Column: JCMM-29-e70483.nxml-TABLE_3-Unnamed_1
Genes (10): DIRAS1 USP13 HDAC5 COPS5 DRG1 LEF1 CNOT7 ZBTB7C TRAF6 TRIM7

Column: JCMM-29-e70483.nxml-TABLE_4-METTL3
Genes (5): ADAMTS12 SOCS2 TFEB ACSL4 NLRP3
